Paper: PMC10681902
Gene lists read by software from the paper's tables and supplementary files (Rummagene). Names were converted to human gene symbols, whatever the organism studied; row order is not kept.

Column: 41375_2023_2056_MOESM6_ESM.xlsx-TableS5-Gene
Caption: between plasma cells from healthy controls and patients with MGUS or MM (Supplementary Table **S5**)  Supplemental Table 5
Genes (50): ANKRD26, AURKA, C2CD3, CALM1, CCDC120, CCDC68, CCP110, CEP104, CEP120, CEP128, CEP135, CEP152, CEP164, CEP192, CEP20, CEP290, CEP295, CEP350, CEP57, CEP63, CEP83, CEP89, CEP97, CNTRL, CNTROB, CUL3, FBF1, FBXW7, HIF1A, KIAA0586, KIAA0753, MIB1, NDE1, NIN, ODF2, OFD1, PLK1, PLK2, PLK4, POC5, PPP1R35, RTTN, SASS6, SCLT1, SPICE1, STIL, TCHP, TTBK2, USP21, VHL
